Paper: PMC8564146
Source: Rummagene, which extracts columns of genes from supplementary tables. Genes are given as human symbols even where the study used another organism, and not in the table's order.

Column: fonc-11-746789.nxml--m6A_regulator
Caption: regulators played important roles in cancer cells resisting chemotherapeutic drugs and targeted drug ( **Table 1**)  The role and regulatory mechanism of m6A regulator in cancer drug resistanceFOXM1WIF-1FZD10β-CateninMERTK and BCL-2MiR-29a-3p, miR-29b-3p, miR-222, miR-1266-5p, miR-1268a, and miR-671-3pERRγARHGAP5TRIM11YAPTFAP2Cp53CBX8FOXO3TRIM29Keap1
Genes (7): FTO YTHDF2 IGF2BP2 METTL3 YTHDF1 METTL14 ALKBH5

Column: fonc-11-746789.nxml--Target_genes
Genes (10): TRIM29 WIF1 TRIM11 CBX8 YAP1 FOXO3 TFAP2C ARHGAP5 FZD10 FOXM1
